Gene lists read by software from the paper's tables and supplementary files (Rummagene). Names were converted to human gene symbols, whatever the organism studied; row order is not kept.

Genes (111): ACTG2, ACTL10, ACVRL1, ADAMTS3, ADAMTSL1, AIDA, ASIP, B3GNT5, BACH2, BCL11A, BCL11B, CABCOCO1, CACHD1, CAPN6, CAV2, CCDC80, CCER1, CD248, CEBPD, CEP55, CFI, CFLAR, CHST2, CMC2, CNRIP1, COL6A6, CST4, DEFB1, DEPDC7, DPYSL2, ENDOD1, EOLA2, EPN3, EPOR, F2RL2, FAM13C, FBLN7, FDCSP, FMO1, FMO2, FYN, GFOD1, GIMAP8, GLIPR2, GPBAR1, GPR155, GPR87, HEY1, HM13, HNRNPLL, HOPX, HOXA4, IGDCC4, INPP5D, IRAG2, IRX3, ITPK1, IVD, JRKL, KLHL15, KLK5, KRT14, KRT18, KRT5, KRTCAP3, LBH, LCP2, LRRC37A3, LRRC59, MAFB, MAPKAPK3, MEIS2, MT1E, MTNR1B, MYLK, NEFH, NMT2, NPDC1, P2RY1, PCDHB16, PDK2, PIK3R1, PLCL2, PNKP, PRDM1, PROM1, PTGER4, RARRES1, RPS6KA3, S100A2, SFRP1, SLC22A6, SNRPB, SNX18, SPIDR, STAMBPL1, STAT4, STING1, TAF9B, TCF15, TFPI, TNN, TOP3B, TSNARE1, UAP1L1, UBE3B, UBR4, WBP1L, WWTR1, ZNF22, ZSWIM3
Column: 12916_2015_416_MOESM6_ESM.docx-0-name

Paper: PMC4522972
